Source: Rummagene, which extracts columns of genes from supplementary tables. Genes are given as human symbols even where the study used another organism, and not in the table's order.

Genes (7): ACSL4 AURKA GPX4 JUN KLHL12 PLEKHA4 TMT1B
Column: v1.xml-TABLE_2-Gene

Paper: PMC13717073
